Paper: PMC10807170 (part 5 of 11)
Gene lists read by software from the paper's tables and supplementary files (Rummagene). Names were converted to human gene symbols, whatever the organism studied; row order is not kept.

Column: 12864_2024_10013_MOESM4_ESM.xlsx-Beta_DEGs-Unnamed_8
Genes (1956): TRIM33, CSNK1D, TIMP2, RTCB, USP18, GPD1L, MTFR1, OSTM1, RPS6KA3, DPP8, INPP5F, ACTG1, CCT3, FYN, EFNA5, CLASP2, VTN, TNPO1, CFAP97, NECTIN3, USB1, PCYOX1, CDH6, POTEE, KCNJ6, FAM117A, SLC7A8, TSC22D2, HNRNPA0, PRCP, TLN1, FAM117B, FAM174A, PIANP, ABTB2, MARCHF7, EEF1G, FOXP4, NKAPD1, MYH10, PTP4A2, AKT1, NRBP1, DNAJC3, APLP1, PAX4, PCGF3, DNAJC12, PRPS1, SGPL1, SBNO1, MAP7D1, HIPK2, LRRN3, YAE1, SLC15A4, CASR, RAB3B, CDK5R2, ZBTB35, TOPORS, USP47, IDH3A, DNAJB14, MLLT11, WHR1, KHDRBS3, SOCS4, CDIPT, GDI1, PLA2G12A, DVL3, SEPTIN9, MAF, NR3C1, ATP2A2, KHDRBS1, RAB4B, PSAP, KIFBP, AGFG1, CBFB, PUM1, MAML3, HLA-A, CERKL, DSP, TBC1D9, MTMR9, FYTTD1, CS, KIFC3, GSK3B, TIPRL, HOPX, GGTLC2, PLPPR5, TMED7, ADD3, PGM1, CLIP3, SARAF, CZIB, POMGNT2, IFT52, SLC18B1, HUWE1, NFKB1, FARSA, LRCH3, DDX17, LIN7C, ATXN7L3B, OCIAD1, DNAJB6, ZNF641, PTTG1IP, UCP2, CACUL1, ARF6, GIT2, MACROH2A2, WIPI2, PAK3, ERICH3, SPAG9, LMNA, ATP6V1B2, RAB1A, CAPNS1, CENPB, INTS1, PFKP, ATP2C1, BRD4, APMAP, ZBED1, SDC3, MARCHF8, ATXN7L3, PRKAR1A, H3-3A, HNRNPD, SLC35E2B, CHMP4B, UBE2H, CSNK2A2, RAI1, CEACAM1, AFTPH, GPBP1, NCAM1, RAB8B, PLEKHG3, PTPRT, UBE2Z, UBE2Q1, GPX1, LPCAT3, UBE2A, STARD3, XBP1, WDR33, RAP1A, ATP5F1B, RUNX1T1, KDM4A, KPNB1, CEBPG, CNPPD1, COPS2, UTP18, DDR1, SMARCE1, GUCY1A2, JPH4, G6PC3, ABCC8, LLGL2, RIMBP2, FXYD6, SOX11, DICER1, RAD23B, PFKL, VPS26B, LLGL1, IREB2, PLPBP, DIP2C, ATXN7, CAMK2N2, RTL8A, EVL, GRAMD2B, BMI1, LMO4, RPP21, DNAJB1, SEC23B, TMEM250, ONECUT2, TUBG1, MBTPS2, PRR12, KLHL12, GSTA4, INSR, IRX2, XRCC6, CCT7, KLHL7, KDM3B, CAD, CLINT1, MAPRE2, FBRSL1, MPZL1, A1CF, RDH12, TUBA1B, TAOK1, VPS72, RPN1, GNAO1, ZNF148, PRKACB, HMGCR, PNMA1, STAG2, NONO, ARMC6, TRPC4AP, PGRMC1, VAT1, PLCB1, MKLN1, SCHIP1, PTAR1, CELF4, OS9, RAB21, MLXIP, EIPR1, SCAP, TENT5C, MATR3, ABRAXAS2, MAP1B, DBNDD1, SLC37A3, TLE1, TOP2B, LGMN, AGPAT5, PABIR1, QNG1, NAT14, KLF7, PCMT1, CCDC184, SH2D3C, YPEL5, SOAT1, WDR6, ALKBH5, FZD3, NEURL1B, ETNK1, LCLAT1, PDE2A, FOXO1, SLC22A17, MVB12B, KIAA0232, RAB10, ZNF609, FURIN, NUCKS1, TMPO, STARD13, PSD, GNAI2, ACTR2, JUNB, ARF4, PLXNB1, NUFIP2, NUP210, TRIOBP, LASP1, TSPYL4, OPA1, ARF5, DMAC2L, BRD7, GNG10, SELENOP, FEV, M6PR, ZDHHC16, OSBPL10, GSE1, ITPRID2, PIPOX, CASD1, HADHB, PRSS12, DAPK1, SIPA1L3, COQ5, ARID1B, CSRNP3, TMEM59, LRATD2, ARHGAP1, SLC35A1, NMT1, AP1B1, RBM14, CRY1, WASF2, KLHL42, CRBN, RNF216, AHCYL1, KHDC4, PHC1, PPP1CB, EAF1, JUP, CDC50B, ARL6IP5, PLIN3, VAPA, KCNN3, SYT11, MGAT4B, RB1, AVL9, WSB1, PPP6C, PLCXD1, MMS19, UBAP2L, VPS45, USP22, RAD17, AK3, AFF4, IGF2R, NCK1, BBS5, PWWP2A, PHB2, GNG2, MARCKS, CCDC126, FEM1A, NEUROD1, PLXNA2, RCAN3, CDK16, IRF2BPL, EDEM3, KCTD3, VWA1, DNAJC9, RGS7, ARNT2, TAF15, COX16, ARL4D, STK24, TMEM50B, RALGAPA1, FAM8A1, SLC30A7, CTNNB1, SESTD1, ATP13A3, HMGB1, SLC9D1, BRSK1, MAGEF1, HP1BP3, FBH1, DIP2B, ERGIC3, RBM47, RBM4, OGA, SP1, DENND10, ZFHX3, CDC37, MAT2A, MANF, TAX1BP3, ZRANB1, PTP4A1, DEDD, RFX6, SRD5A3, LRCH2, DNAJC18, KCTD5, SERINC1, FNIP1, SSH1, PHC3, ST13, CANX, MXRA7, IRS2, CLK2, VPS35L, NUP62, CTBP2, CRIP2, MAPK3, GNAQ, TULP3, ANP32B, OGT, ETS2, VCL, PCLO, ZNF787, GATC, PIP4K2B, C12orf75, GSTO2, CNOT11, ARF1, SPTSSA, DOP1B, DAB2IP, ASXL3, MACO1, PCNX1, SOX1, AP1M1, TRIP12, GLIS3, PPP2R1A, RAB2B, MAFB, TIAL1, LTA4H, CNIH1, RNF208, STARD4, NSD1, MAPK14, RPL17, BACE1, KRCC1, DAZAP1, ATXN7L1, LEMD2, PFKM, SMCHD1, ARPC2, ULK1, TMBIM6, TMCC1, RTN4RL2, GOLM2, CUL5, VEGFA, SPOCK1, SUPT20H, HLTF, TMEM127, TCTA, TMEM98, SLC25A13, ADAMTS5, SSR1, UCHL1, CAPZA1, TMEM87A, RTN1, VPS52, FAM120A, SQSTM1, CHMP7, SF1, GALNT11, NIPSNAP2, SPIN1, BPTF, GAN, MFAP4, PPP6R3, NAV1, CHD3, TOMM34, ATP11A, NT5DC1, SALL2, THSD4, SLC12A7, GFM1, SLC37A1, LYPLA2, HERC2, PON1, TXNDC12, BTBD6, CFDP1, CERCAM, MAPKAPK2, HNRNPDL, TMED8, EAPP, FNBP4, ZNF618, PBX1, GATA4, ADGRL1, INSIG1, PHKB, PUM2, CUX1, XPNPEP1, RHOA, OLFM1, ILF2, CHGA, MAGED2, PPP6R1, CEP126, CLU, PLSCR3, NCKAP1, GOLPH3, RRP15, GTF2I, PDS5A, PPP1R9A, ATN1, UBB, FNBP1L, WDR18, SUZ12, ZNF518B, MOSMO, MAPK1IP1L, SCAMP5, UBE2D1, RSF1, TMEM14A, TBCK, JAK1, LDLR, KDM5D, ELAVL3, BIRC2, PLEKHB1, GABBR1, PRMT6, CFAP107, SREBF1, TOM1L2, P4HA1, UBA1, PEF1, NIPA2, LAMTOR3, NT5C3A, ZBTB44, PGAP6, NECAP1, USP9X, UBE4A, MED13, APP, RPA1, EXOC1, IQGAP1, BABAM2, DNAJB9, CCNY, AMIGO2, TRIQK, KCTD12, PDPK1, DDX42, GNB1, ST6GAL1, PITPNA, TJP1, SH3GLB2, POU2F1, GCLM, SENP2, ITM2B, CBX5, DAG1, HDGF, DDHD2, GNPTAB, BCLAF1, RIT1, DNAJC16, DMWD, RNF145, ANP32A, PIK3R2, ZBTB20, ZC3HAV1, ASPHD2, INPPL1, RDX, MRPS24, PTEN, IGFBP3, CALY, MVK, ANKRD17, PDIA6, PREPL, SCAMP2, RANBP2, SEMA3A, CSTF1, PARL, CPEB3, PRCC, ANKIB1, NOVA2, SLC39A14, SPEG, RNASEK, ACVR1C, ATP5F1A, DBN1, SCGN, SLC12A6, DYNLL2, EXT2, ZNF462, CNIH2, SIX2, ACTR3, ACTN4, AFDN, PPIL3, GORASP2, ACBD3, GABPB1, SLC39A1, PRPH, EIF3B, ZNF302, DPP6, AARS1, GCH1, MYO1D, PHF2, EIF4A1, SEZ6L2, CPNE1, ITGB1, EFR3A, SEMA4D, DTX3, PAFAH1B2, TMEM214, ZDHHC9, MON2, NDST1, MAP3K3, TBX3, CIC, CPSF7, ACLY, NPIPB2, POGK, POU2F2, RGS2, GOLT1B, PAFAH1B1, CAMK1D, TSC22D1, TNRC6A, FIP1L1, LRRC28, TCF7L2, NUP153, TPT1, FAM174B, EIF4EBP2, CNOT1, LMBR1, DNAJB12, MAP2K4, RPIA, AACS, ERBIN, PRKCH, FOXA2, CNOT2, DCAF16, CNST, ESYT1, BNIP3, BSCL2, NAMPT, PPP2CB, PFN1, CORO2B, BRD3, ROR1, GRAMD4, FAM171A2, PIAS3, PGAM1, NAGLU, IRF2BP2, LRATD1, ELAVL4, ZDHHC20, SCARA3, MAGT1, USP33, C5orf15, ABAT, CELSR3, HEXIM1, RIPPLY3, NXF1, UBE2L5, CBX6, XKR7, HSPA1A, RALGAPB, TSPAN3, GRSF1, CAMSAP1, SRP14, UBN2, STAG1, SNX4, SYT17, EHMT1, RBMS1, GTF3C4, B4GALT3, CHP1, SNX13, PALLD, OCRL, CIRBP, ZBTB41, WDR48, INAFM2, KCNH6, HSPA5, BZW1, FADS2, NUDT3, GNS, WBP1, HIGD1A, IFRD1, RAP1GAP, NAP1L3, SPTAN1, CTSD, RAB12, RAB1B, CELF1, PRELID3B, ZNF585A, VOPP1, WWC3, DCTN6, CD59, STMN1, KAT6A, U2AF2, ERAP1, ZNF768, TM9SF4, PGD, PAX6, ID4, SLC35B2, PSMC2, VIRMA, PROX1, STX1A, EPHX1, GOSR2, SCCPDH, GNA11, CEP170, GRINA, WIZ, SEPTIN2, TMBIM4, SUMO4, CAPZA2, MAGED1, DPYSL3, PDPR, FNIP2, TUG1, XPO7, TXLNA, SMIM10L2B, CAPN2, EIF4A2, PPIAL4E, NT5E, MSMO1, ADORA2A, DSG2, SVIL, RTL8C, PPP3R1, SLC2A1, BACC1, CYFIP2, ACTR1A, ARRDC3, TMX1, PAPSS2, GHR, PPP4R3A, GCA, MTCL2, HID1, TSPYL2, VPS53, GRN, PEPD, RTL8B, LMO7, PKM, SREBF2, TAPT1, MEST, IKZF4, TSPYL1, GLUD1, HACD3, SPG21, S100PBP, ATP2B1, PNPLA2, MAN2A1, TSHZ2, MPRIP, COL6A1, CKS1B, TSPAN13, MAPRE1, DYNLL1, CRMP1, EIF4G2, MAP4K4, TUSC3, QDPR, XPO1, EID2, CTNND1, FEZ2, ATP10D, ANK3, MEX3D, VPS35, MANEA, SLC4A8, TRAFD1, FLNB, SIN3A, CD164, ATP6AP2, TENT5B, ACO2, FZD1, USP42, NIBAN2, SELENOI, SLC44A1, FAM131A, CCDC47, CSE1L, CACNA2D1, UBR5, NHLRC2, NSFL1C, PDZK1, SLC3A2, NCOR2, LIX1L, TRA2B, FAM222A, ZMYM3, RHBDD2, GANAB, MARCHF6, LDLRAD3, EIF4G1, KMT2D, PALM, CRYZ, LARP4B, RGMA, SVBP, DDX39B, COXFA4L3, DYRK2, EEF1A1, DZIP3, MACROH2A1, FBLL1, HDAC1, FBXL3, NT5C2, SMAD5, AGAP3, MIMS2, COPZ1, MAPRE3, TRMT9B, HES6, STAU2, FYCO1, AZIN1, BMERB1, CAPN15, SORL1, SUPT7L, RADX, VAPB, PICALM, CHST14, AK4, CSNK1E, ICMT, RIMOC1, PKD2, TNPO3, CNDP2, GNAI1, RBM6, EPAS1, BCL2L1, ATF7IP, SIPA1L2, SLC8A2, SLC7A1, TEAD1, ZNF395, MYO6, GAS2L3, GSPT2, TMEM205, FGF14, SDF2, DDC, CALM1, HOOK3, TUBB1, CMIP, PPP1R21, NAP1L4, N4BP2L2, TMX3, ELAPOR1, PIP4K2C, VPS54, COMMD3, VPS41, NCOA1, LGALS3BP, UBE3C, MBD6, PPP4R3B, PANK3, COPA, DENND1B, HNRNPH3, DDT, HM13, CAPN1, PPP3CB, VAMP2, AFF1, WDR45B, BMPR2, NDRG4, KDM4B, BLOC1S6, TRIM2, ETF1, NUCB1, SKAP2, KTI12, SULT4A1, YARS1, VCP, SLC66A2, MTMR6, CHD1L, AKT2, SPINT1, SSTR1, PXDN, C21orf91, ACTN1, ARHGEF2, LHFPL4, EPC1, POLB, KCNJ16, DCTN1, ARL5B, PSMB1, SIRT1, HSP90AB1, PTPN12, SCG2, BAIAP2, NISCH, MED24, BACH1, ASIC2, RC3H2, SIDT2, SLC1A4, CAPN7, TMEM64, LSS, TTC5, FOXA1, MSI1, CDC16, PPP2R3B, POLR2G, SPINK5, PHIP, ATG13, LMX1B, USP5, NUP50, FOXP1, NLK, ATP6AP1, POLR2B, HS2ST1, NRAS, CAP1, MAP1A, NDRG3, RAB13, SSBP3, CES2, CBX1, PHLDB2, SETD3, CDC42, HNRNPR, VGLL4, MBTPS1, MANEAL, LRRC61, ATP6V1A, PFN2, FBXL5, KMT2A, PCMTD2, MSANTD4, LRP11, NLRP1, EIF4E, AP1AR, ARL5A, SRP68, CERS2, MXD4, CACFD1, KIF13A, AKAP11, WDR83OS, SLC25A1, SND1, PABPN1, VKORC1L1, ZFP91, DCUN1D3, CTSB, SPIRE2, GMFB, RNF128, ZCCHC3, SYT14, YTHDF1, MARK2, NDUFS1, JUND, POLDIP3, UBR4, JARID2, SEMA4B, STT3A, DHX15, ATP9A, DENND2B, CEP68, PDZD2, GCNT1, OGDH, TRIM27, POLR3A, ATP5MC2, NRXN3, SARM1, IDH1, SEPTIN5, COP1, HIP1R, ACVR1B, ZNF827, NYNRIN, FBXL17, AP2B1, WRNIP1, EXTL3, HGS, BRI3BP, GLOD4, ZFR, PCED1A, WTAP, FGFR1OP2, RERE, EMC7, GABARAPL1, DNAAF5, ITFG1, NIPBL, CAMK2N1, CLDND1, TULP4, TRAF3, CCT2, ADCY2, FAM222B, CGGBP1, CCDC88C, PJA2, GPR137C, MLH1, FUCA2, KDF1, HERC4, SFPQ, PCSK1, MTF1, CORO1B, PDCD6IP, NEO1, LMBRD1, ARID1A, LSM12, BUB3, CRELD1, ERP44, KLHL2, SORBS2, SET, NDFIP2, RNF139, ALG2, B3GNT5, FAXC, SUSD4, ATG4B, CRAT, STIM1, RBM3, CNTN1, SNX5, PURA, FBXO11, B4GALT5, ITGA1, CERS6, FARP1, TCEA1, SEZ6L, ELAPOR2, ARIH2, NOAZFP, PDCD4, HPS4, NCSTN, PPP5C, ARPC4, SETD5, USH1C, GID8, SUPT4H1, HNRNPK, RABGAP1, DNAJC5, GAL3ST1, NBEA, LYSMD2, FGF12, DDX5, ZZZ3, TBC1D10B, HNRNPM, UBE2L3, SMIM13, DYNLRB1, ATE1, DYNLT3, MXD1, KMT2C, GLG1, CARM1, SH3PXD2A, TMEM179, EPB41L4B, ATP1B2, GLT8D1, GRB10, SHISA5, FBXO9, TBC1D5, CTNNA1, PLD3, CACNA1C, SUPT6H, PBX2, PPM1A, SGCB, BTBD2, H2AC6, OSBP, EI24, MCL1, C1QL1, B3GAT1, BRD2, PXN, IST1, SPPL3, ARHGEF11, ATF2, DPYSL2, PDE4DIP, ARID3A, SLC29A4, TERF2, PRDX3, RBFOX2, HNRNPUL1, GOSR1, MARK1, CLCN3, GIT1, PKN2, ANKRD36C, JADE2, PLXDC2, IDI1, SIK2, MAPK8IP1, SCAF4, NFE2L1, RAP1GAP2, TSHZ1, RTL5, DNAJC10, APOOL, RNPEP, C1D, CREBRF, TPST2, MAP6, TLE2, ARHGEF7, ANKHD1, SLC17A5, LARP1, HTRA1, PBX3, ARFGEF2, FLVCR1, COG3, MRPL49, UBE3B, SOS2, TIMM23, TBC1D9B, PLSCR4, PTPRN, KLC1, CANT1, JMJD8, HSPH1, PAPSS1, AGO2, ANXA5, GOLGA5, RBM22, SNX7, MORF4L1, ME2, PLOD2, GAREM1, CMTM6, GABRB3, SNRNP200, CLTC, EFCAB14, ZC3H7A, CCDC92, FRRS1L, SETX, HES1, CRTC1, ABHD13, SSTR3, ATP6V0A1, VMA12, EDC4, SOD2, RASA1, UBFD1, ELMO2, RETREG3, TIMMDC1, C18orf32, EHBP1, ID1, RAB18, CARD10, CDCP1, VPS37B, HSPA8, SENP7, RAB2A, NKX6-1, MAN1A1, USP7, PDX1, ARMCX6, TERF2IP, TM9SF3, CACNA2D2, TMEFF1, KDSR, CD81, KDM3A, YWHAB, BRWD3, TM9SF2, HNRNPC, CLOCK, STAG3, ZBTB7A, GALNT16, ATXN2L, SGCD, FSTL5, ARL1, ARID2, PBRM1, SMARCA2, ADO, RANBP9, MARVELD2, KARS1, JAZF1, MAST4, GSPT1, DCAF1, EPS15, GRIN2A, CALCOCO1, SPINDOC, MNX1, API5, TENT2, GAB2, CRYZL1, C2CD5, KIAA0319L, SNX19, TTYH3, ATP13A1, UBTD2, CYB5B, CDK2AP1, LRP5, PLAGL2, ABL1, AP3M1, DUSP16, EIF2AK1, ARPP19, DACH1, SFT2D1, NELFA, FGFR1, YKT6, PTPRN2, ATP6V1E1, MTREX, SH3YL1, TTC14, HDLBP, SCYL2, DHRS2, FOCAD, SLC12A2, KIF21A, SPTSSB, KIF5A, KIDINS220, PDCD6, PLPPR1, KIF3A, CXXC5, UBE2N, CTDNEP1, TRO, RAB15, CDKN1C, DLG5, CHD8, PHF23, MCF2L, ADGRA1, BRPF3, BEND7, PRR13, SLC29A1, CALM2, INA, ENTR1, TRIM13, TINF2, SLC39A9, KCNJ2, CTSL, IPO9, GNA13, KLHDC7A, SLC2A13, CYB5R3, PLPP3, ZNF451, NPC2, PRKAR2A, CAMSAP3, ELL, KCTD10, MTSS2, DCAF15, SMARCA1, TLK2, EPB41L3, CTDSPL, PUF60, TAF6, KIFAP3, SPTBN1, MRFAP1L1, SRSF2, ABCA1, TMEM106B, MINDY2, EBAG9, KIF5C, SLC25A5, GSR, HNRNPA3, RAC1, SEC24D, NBPF1, BKGD, WDFY3, LRBA, IGFBP5, ZDHHC13, ELOA, KHSRP, VDAC3, BPNT2, ACVR2B, RCOR3, SUCLG2, LRRN2, SCP2, UBE2R2, PRKAR1B, G3BP1, YPEL2, NME2, UPF1, WASF3, HYOU1, RELCH, LRP10, INTS6, EP300, ARFGEF3, KLC4, AGPS, TLCD3A, POLR2A, UBE2V1, RIC8A, TXNDC5, PARVB, KLHL24, TUSC1, SMARCD1, STRN4, ESYT2, SEMA3C, DDB1, PCGF2, PEG10, PTPN23, FKBP9, MRFAP1, ZYG11B, PLCXD3, TMEM248, TNPO2, GTF2H1, VPS37A, NRIP1, BECN1, SNX27, CDC42SE2, B3GALT6, INSM1, ENO1, DENND11, UQCC1, GNL1, UBL3, COX10, FAM20C, CXXC4, ARL6IP1, DCUN1D1, TPRG1L, PPP4R1, GIPC1, SEC24C, EXOC5, ARMC8, SMARCC2, RTN4, SYT1, GNB5, CPM, SCARB2, BLMH, PKIB, EMB, STAT1, NFYC, TCF20, DCTN4, ARHGAP32, SIAH1, SEC61A2, SOX5, RXRB, RNF44, LDHB, LCOR, WDFY1, SPATA20, CIZ1, CUL3, RBBP7, SGSM2, ALDH1A1, FOXN3, SNX9, NPTXR, FAM169A, MYO3A, CASK, PCID2, HOXB2, RAB3GAP2, BCAT2, KDM5C, ZNF264, RAPGEF1, VPS13A, ZFAND3, BCOR, NKX2-2, FOXK2, GOLGA7, DCAF6, BAIAP3, UNC119B, MYH14, TNKS2, MARCKSL1, PITPNB, NEXMIF, MIER1, NDFIP1, CDC42BPB, KCNQ2, SYNJ2, TET3, KMT5B, GLUL, CACNA1A, URI1, PIP4P2, LRRC4B, GGA2, POLR2J3, STAU1, MEA1, YME1L1, MIA2, AP3S1, SCRN1, TLE5, ISL1, RGL2, YWHAG, MINDY3, FLOT2, DAAM1, KDM5A, PAK4, CFAP298, MECP2, CALR, SESN2, PCYT1A, CNOT7, ELP3, TMED2, SCAPER, ALG13, RBM5, SNRNP70, IDS, TNS3, KPNA6, CD200, GFPT1, RETREG1, PRR14L, AMPD2, RO60, PIAS2, PRUNE2, ANGEL1, TRAM1, ANKS1B, ZNF689, MOB1B, PRKDC, GLCCI1, ANXA7, USP11, PLXNB2, ENPP2, VAMP7, BAMBI, GCN1, INPP1, LSM14A, ANKH, KIAA1191, P4HTM, KLF13, FNDC3A, EIF4B, PCBP1, NPTN, TMEM181, FAM110B, AMACR, MTMR1, UNC80, PTBP3, RUFY3, ADD1, HMBOX1, LMAN1, TLCD4, NSF, BTD, CCDC90B, GALNT1, KL, YWHAE, XRCC5, CAMK2G, KIAA0408, DCAF7, FDFT1, ARHGAP17, CDC50A, SMG1, SEPTIN8, PURB, PPP2R5C, EMD, ANXA11, ZNF518A, WDFY2, MARCHF9, TENT4B, HIF1A, KIAA0930, HNRNPLL, RNPS1, WASHC5, SDK2, SNX14, SLC25A36, STT3B, TCP1, EXOSC6, PSD3, SNAP25, AKT3, LNPEP, SMG7, SRPRA, ZDHHC2, COPG1, YWHAQ, HELZ, CDH1, SNRPN, IFNGR2, SPCS2, NSMCE3, TASOR, MYD88, XKR4, SEC14L1, RALGAPA2, NNT, STRBP, YIPF4, MANBA, POU5F2, TP53I11, CTNNA2, ZBTB38, INO80C, SLC9A6, SHROOM3, RALGPS1, AKAP13, CADPS, MMUT, NHERF1, ENOPH1, PLEKHA1, ZNF516, LANCL1, ECPAS, BCL2L2, ABI2, STIP1, DHX9, IRS1, AKR1C1, HACD2, ATP6V1H, DARS1, TTC4, FBXL16, RANBP3, PCDHB2, ATRNL1, MED27, CLSTN3, PTPRF, ELP1, VCF1, BLTP2, MSL1, KLF3, RAB11A, GPD2, KHNYN, TGFBR1, MTSS1, PPM1K, RSBN1, ZMYND11, ACAD8, PHF3, AFG3L2, RTN4RL1, ZMAT3, EPM2AIP1, ADAP2, CSTB, FAR1, PRKACA, PTDSS1, REEP1, CAMK2B, SPINT2, CNOT3, TUBB, KAT6B, ZNF24, RAB7A, SOBP, IMP3, NREP, CDH2, RIPOR1, RNF130, SYNJ2BP, SC5D, HPRT1, ENAH, SNAPC3, NIPSNAP1, STXBP1, ERH, LAMP1, SEC31A, ANAPC5, NTNG2, TAX1BP1, PPP2R2A, SLC6A4, PIKFYVE, HSPA13, RRM2B, KIF1A, TMEM164, FMN2, FKBP3, VWA5A, CYRIB, PLS3, RNF24, FBXO30, DUSP8, CTSF, HSD17B4, WIPF2, TMX4, LONRF2, PPP2CA, FASN, SAYSD1, AP3B1, DAZAP2, FRY, WAC, TMEM245, TRIO, BICD1, FLOT1, ST8SIA3, PPIA, ATP8A1, SUPT5H, DCX, ZBTB11, SOCS7, GNE, PAM, SCN3B, CXADR, MTPN, GNPDA1, SEPTIN6, PPP1R11, FARP2, PABPC3, RRN3, SPAST, IRX1, AAAS, ARHGEF12, ATAT1, TRNP1, FAM3C, PITRM1, STXBP5L, MAPK6, HNRNPL, NUMA1, CBARP, TOMM70, MORN4, STMN2, TRIM28, PLXNC1, CKAP4, UBQLN1, AP3B2, ABCD3, RPRD2, KIAA2013, ARL4C, SRSF6, UBXN6, LRRC58, ANXA6, PKDCC, STX16, LRRC20, DCBLD2, BRSK2, TFDP1, MARK4, TES, DOP1A, RGS17, RBM15B, RYBP, CPE, VPS26C, CSDE1, FAM107B, IPO5, EPSTI1, ATP1B1, COX8A, SDCBP, PIP4P1, SUN1, YIPF6, EPB41L1, PAIP1, SYT2

Column: 12864_2024_10013_MOESM4_ESM.xlsx-Beta_DEGs-Unnamed_15
Genes (1513): MYSM1, MYL12B, LCORL, ARID4B, BLVRA, ASPH, P3H1, SRRM3, TMEM190, ARL1, DDX46, PGM3, RBBP6, SOD1, CASZ1, ZBED5, ARGLU1, GPALPP1, TSPAN1, DNAJC3, ZNF711, SSX2IP, IFT81, PRPF40A, NAV2, SREK1IP1, DDRGK1, NUCLEOLIN, SLC2A6, EHBP1, RBM28, ERC1, RPS6KB1, ZNHIT1, NDUFA10, PCNX4, GBF1, C6orf89, FBXL15, RAB2A, ZNF22, HILPDA, RPL7L1, DNAJC21, AK9, EIF3H, H2AZ2, SUCLG1, ANKZF1, LIPC, ODR4, ETFA, APC, CAMLG, CFC1, C21orf58, STX4, TCEAL4, ANKRD39, FAM114A1, GADD45A, ALCAM, ELOA, MTF2, CCS, MRTO4, IER2, UBXN1, XRN2, NAA15, ARHGEF28, EXOC3, TMEM196, TPH1, NRBF2, OBSL1, SERPINB1, SNCA, PLCB4, ECHDC1, GIPR, MRPS26, MRI1, NDUFB9, EPRS1, RAB11FIP1, MYL12A, AIFM1, TOGARAM1, MAGOHB, SEPTIN7, COPS5, RNF13, SEPTIN6, PSMC6, YWHAB, PRKRIP1, SPINK1, RRP7A, ERGIC2, TMEM141, CFAP36, CFDP1, ZNF891, SMARCC1, TAF3, SELENOF, VPS13C, ATP1B1, SAT2, CCDC12, SUPT6H, ID2, FRA10AC1, CASP8AP2, NRDE2, RGS9, TACC1, EIF3K, LSAMP, YME1L1, CKAP2, BDP1, MPHOSPH10, SDAD1, ANP32B, SMIM14, GTF2F2, ZNF141, C11orf58, HLTF, DCAF5, FBLIM1, MIA2, THUMPD1, MFSD6, UPF3A, EIF2B4, MIA3, PAXBP1, SUPT16H, XRCC5, PRDX6, CCDC174, LARP1B, TMEM37, EGR1, PAIP2, ZNF326, MYEF2, EXOSC8, CALM1, NDUFS3, MCFD2, SUGP2, SRSF10, ATG3, GPX1, WASHC4, NUCKS1, ZNF638, KRR1, PARP1, CCDC137, RBP4, INHBA, HDAC1, ECH1, PAXX, PRRG2, GUSB, C12orf57, KHDC4, SCAND1, FKBP3, SRA1, R3HDM1, APOA2, ATP5PO, STX18, CWC22, CHRNA3, HSPA4, ANAPC11, NIPBL, BICD1, PEX1, PSME2, USE1, BCAP31, NFX1, PNMA8A, MRPL20, SECISBP2L, GGH, SRRM1, CALCOCO2, TTLL7, PPP4R3B, DNAJC12, EIF3M, TSC1, ECHS1, MESD, NME1, PRPF4, GABARAP, HDGFL2, DZIP1, DST, UBXN2A, SENP6, CFLAR, OCIAD1, CCDC25, ZFAND2A, ERRFI1, SMC6, RBM3, XRN1, BRD4, ERLEC1, KDM5A, RWDD1, SANBR, CTSA, SNRNP35, THYN1, MRPS5, NFRKB, ZNF793, ZNF692, UQCC6, MRFAP1L1, RIDA, INTS13, BRCC3, HOOK3, RNF157, ACAT1, RSRC1, CDC16, HNRNPR, PSMD7, CXCL12, PCMTD1, BABAM2, ETFB, BAZ2B, ZNF644, HPF1, MRPL14, NABP2, STX2, ZCCHC10, ZEB1, ARHGAP5, SAT1, PHF14, HSPA9, SSR4, BEX3, PDIA6, OPTN, LAS1L, ACBD6, PNISR, CHUK, CTSL, DUSP1, RHBDD3, SCG2, NEMF, PPP1R7, TPM1, PALMD, PTTG1IP, PSMD1, TIMM21, HECTD1, DCTPP1, ZC3H8, TGFB2, TPPP3, BUD23, TRIP11, BMS1, ZNF37A, DTWD1, ABCF1, CHURC1, ARPC5L, COMMD8, IFT88, IFT20, CRELD2, PRXL2A, NPC2, TMED5, UCHL5, ATAD2B, ANKRD6, UXT, SEM1, ARL6IP5, TCEAL3, GTF3C6, SHOC2, PECR, ENO1, RIF1, SEPTIN11, MRPL16, TPI1, KIAA1586, SCN3A, HNRNPDL, H3-3B, PSMC3, SLTM, CLIP1, ACIN1, NT5DC1, ZNF292, NRXN1, RABEP1, PBDC1, RTF2, REEP5, SMIM30, GTF2H3, MEF2A, PCM1, CHMP2B, CLINT1, PBRM1, CPE, NKTR, USP15, TPRKB, TUBGCP2, ARHGAP6, CDC40, FXR1, BRD8, ZNF35, RBM5, NCOR1, MAP4, DDX10, DNTTIP2, SURF6, GPATCH11, BCLAF1, ARLN, MORN2, NUB1, RAP1A, H2AJ, CWC27, CYP20A1, EIF2B3, MTIF3, ISG20L2, DRC8, DHX36, HIBCH, NKIRAS1, TXN2, SDF2L1, RFX6, S100A10, PA2G4, RBP1, GOLGA8B, SEPHS2, MTIF2, TMEM18, PSMD4, H1-0, ACBD5, TOPORS, IK, WASHC3, SRSF4, HERPUD1, DFFA, PCLO, MAP7, ZNF226, REV3L, EMC2, KIF5B, SYNCRIP, HOOK1, MRPL13, DNAJC10, AP3B1, TSLIG2, NOM1, FNDC3A, RTF1, STC1, SARS1, CALD1, PHLDB3, RARS1, GADD45G, TCERG1, SHTN1, H2AC6, DDX55, SCO2, BTG2, SDF4, RNPC3, OSGEP, PPP1R9A, PSMB3, MRPS28, LDHA, PATJ, ADK, DNAJA1, HMGN5, TTC3, NDRG1, KIF3A, UGGT2, CACNA2D1, TOP1, PIH1D1, GTPBP8, NDUFB10, XPA, AP3D1, TERF1, BORCS7, MYH10, LAMTOR5, SNRPC, TRIM44, LRRC75A, AFDN, IFT57, RPAIN, DNASE2, RSRC2, ABCA3, RB1CC1, CSTF3, PHTF2, RAD21, GOPC, CAAP1, UBE2G2, RNASEH2B, SLC39A7, PPFIBP1, TDP2, DHX9, FSIP2, PLPP5, EIF3J, NDUFAF4, RNF113A, PLEKHA5, PARK7, CIB1, SYF2, NSRP1, CCDC32, FAHD1, NDUFS2, RNF181, RPN2, CCDC34, VHL, AKAP9, SDHB, HACD3, NBPF12, GRB14, DNPH1, CCNL2, N4BP2, HS6ST2, SMPDL3B, SEC13, PABPC1, TMEM50A, SUPT5H, C15orf40, RFC1, RTN3, TRNT1, NAA16, ODF2L, PHAX, RALB, MMUT, LZIC, CHID1, MNAT1, TRAPPC2L, KIF19, GAS2L3, ABCD4, TMED4, GPX7, MIB2, HPS1, DNAJC1, NBEA, REX1BD, CDK5RAP2, MSH3, IQCE, SST, PXK, MED4, NPM2, THUMPD3, PRPF39, N4BP2L2, EEA1, NOSIP, UGGT1, TERF2IP, ZNF593, ALAS1, EIF3D, CDC42BPA, DDIT3, ACP1, MYL6, NOP53, MACF1, TRIM56, INTU, ZBTB38, HSP90B1, HSPD1, DPCD, PAPSS2, ETS2, RBM41, ESCO1, LZTFL1, CANX, BCAS2, PSMB4, TMPRSS6, APLP2, CCNL1, CCDC91, ESF1, CETN2, UNC13A, UBAP2, LDB2, NEFM, MAP7D2, ARID5B, IP6K2, ATF4, CWC25, ME2, ECI2, TRIM24, EBNA1BP2, SMC1A, CCDC47, PCYOX1, QPRT, CLGN, UTRN, JAK1, CCDC186, PSMB6, ZCCHC9, PHF20L1, METTL6, PPIB, TSG101, CHD9, NGRN, RPS6, ZNF33A, SLU7, GTF2F1, IL6R, SLC38A1, U2SURP, ROCK2, NOL8, PSMA4, SENP2, KAT6B, CEP164, PSIP1, ANP32A, SAAL1, EMC3, ATXN7L3B, CCDC112, SPAG16, VPS26A, TMEM126A, WDR54, PPIL4, ANKRD17, CCDC107, BRD3OS, PRDX4, PFDN4, RAD50, AASDHPPT, TAF1D, JAKMIP2, PLCXD3, PSMA3, NDUFV1, ANP32E, EPCAM, NDUFAF2, PPM1G, THBS3, SRRT, RBM25, SSR2, ZNF830, SVIP, SMIM32, SRPK2, TENM2, NKAPD1, TMEM70, BCCIP, FCGRT, AKAP12, FBL, PDIA4, ZNF606, ACAP2, SH3GLB1, LRSAM1, MTDH, TMEM208, NRIP1, ENDOV, PSMA6, RASSF4, DHX29, AKR1A1, CTNNAL1, ERICH1, BIN1, TMEM223, SNX6, INKA2, SON, ATP2B1, SEC62, CIAO1, ENY2, MED10, UIMC1, PGPEP1, CD2AP, SCAF11, RIMS2, APPL1, COMTD1, ZNF75A, TMEM17, CTR9, MARVELD3, SPEN, ROCK1, MRPS35, MAN2C1, H2AC25, ZNF785, TRPT1, SLC17A6, PCF11, SNRNP27, STC2, PDCD11, SLC25A4, KPNB1, IFT27, ZNF106, TRMT10C, HNRNPU, LRPAP1, EDF1, PSMC5, PTRH1, CFAP298, IFT22, PLIN2, SMIM5, FAM204A, TMEM263, GGCT, CEP95, SPTBN4, RUVBL1, ACOT13, RPA3, WDR82, CEP350, DUSP23, SAFB2, CELF4, CEBPZ, COX4I1, MCPH1, CWF19L2, PKIB, PAFAH1B1, FAM13C, PSAP, UPF3B, USP1, DBT, PLIN3, FBXW5, VAMP8, RNF168, HSPA14, MYO10, LMAN2, PSME1, SMARCA2, R3HCC1, C22orf39, PSPH, REXO4, SHPRH, NCBP3, NCBP2AS2, IMMT, KRT18, MDH1, RSL1D1, CAST, FMNL2, TCEAL9, FAM161A, NOL3, CHMP4C, MRPL34, SMNDC1, ZRSR2, FBXO22, ZC3H18, LBR, RAI14, WBP4, LSG1, PYM1, ATF6, MTG1, PPP1R12A, PRSS23, UBE3A, ADGRG1, HNRNPM, NIPSNAP2, TMED9, BAZ1B, SAP30BP, BRD10, FUNDC1, PNPLA8, CCSER1, CCT6A, GNL3L, GTF3C1, TIA1, SCN9A, PTRH2, BUD31, KLF10, FSAF1, JMJD1C, SMARCA5, TFF3, COMMD4, HSP90AA1, GON4L, TRUB2, GADD45GIP1, ETAA1, MTCH2, FBXW7, THOC2, DYNC1LI2, ROGDI, TMX1, SMAP2, PHTF1, GOLM1, MLF1, PDK4, CEP126, RNF214, GOLGA3, S100A6, NAE1, ISY1, STIM2, NUCB2, RAB3B, PDCL3, GOLGA4, HTATSF1, AIRIM, REL, NFATC2IP, WDR25, PMM1, MRPS34, FAM229B, ASCC3, ERBIN, B2M, TYW3, TCHP, PPID, MRPL57, RERE, SYNJ2, PDHB, SLC38A10, FAM227A, ZMYND8, PSMD12, EGFL7, TSLIG1, RIOK1, ANKRD36C, PNPT1, ANKRD11, TMEM41A, CD63, RALA, NEGR1, ZNF791, SSR3, POLR2H, AFG3L2, RAB8A, HOOK2, FLYWCH2, CCDC59, MLLT10, CLDN4, CYB561, MRPS2, ANKRD65, LYRM2, RSRP1, GNPTG, MSL3, HSP90AB1, LYPLAL1, LRRTM3, FAM177A1, RBM47, AP4M1, RAB5A, LUC7L3, SCAPER, RSBN1L, RBM39, PMS1, GATC, TSTD1, MLXIPL, ERLN, EXTL2, FUCA2, PRRC2C, RBM17, ARL16, KTN1, DNAJA2, ARL4C, TSR2, MALSU1, MRPS31, COA6, SLC4A1AP, DIS3, FAM32A, NUP58, RPF2, MAN1A2, LRRC42, XPC, DNAJB11, RDX, RSF1, NARS1, SLC39A10, NME2, BORCS8, NLN, MGST2, MAN1B1, UQCRFS1, SRP19, GLO1, FTCD, HMGB3, RABAC1, TMEM205, UBTF, CADM1, DAD1, DKC1, GOLGB1, EMC4, CDC5L, TMED3, ANXA5, TXNDC17, PREB, AHI1, CLTA, TMED6, ABCA7, NUP88, POLB, CERT1, ELOC, TESC, SCNM1, SETD2, DNAJC7, CCDC43, NFKBIA, PPIG, ELF1, CWC15, HP1BP3, DLGAP4, TMF1, TFAM, UTP23, AKAP8L, DAP3, TXNDC15, HIRIP3, SERBP1, DBI, RPL13, FTSJ3, NFE2L1, SPA17, GNL3, ARPC5, NKAIN3, EWSR1, NASP, LRRFIP1, PAK1IP1, MED19, LEO1, MACO1, FNBP1L, TPM3, CRCP, PTPN11, NEK1, MED8, SMARCC2, CCDC66, SPAG9, TMEM176A, MAP4K5, TLE4, G0S2, ROBO2, RNF213, PLPBP, CDC42BPB, ASRGL1, ATP5PD, PHPT1, MRPL22, CASP6, TAF7, WASL, SRPRB, SNRPD2, BPHL, VPS36, MTRFR, GIGYF2, EXOSC4, CCDC30, MCAT, SEC63, TP53I3, FCF1, KMT2E, DENR, CHD6, COIL, SKOR2, GNAS, DNAJC25, EIF2AK1, CCAR1, NKAP, PAF1, SETX, NUDC, LARP7, PPFIA1, TRNAU1AP, RAPGEF5, NDUFB6, CHGB, ICA1, NAAA, SCFD1, IGSF1, TMBIM6, SRSF11, CHMP2A, TMOD3, CENPC, DDX3Y, CHRNA5, NOP56, USP48, PROC, NOP16, ZRANB2, SPATS2, FKBP11, HDGFL3, RRP1, ASIC1, PLAC8, NUDCD3, ZNF620, BAG5, ZNF277, SRP72, CPLANE1, PRPF6, TRA2A, SERPINI1, ARFGAP1, ARVCF, RUFY1, NOLC1, TES, BEND5, DNMT1, MPHOSPH8, ILF3, RPP38, ARL13B, KIF2A, ZCRB1, NMRK1, ZNF431, ALG5, PCCB, SPG7, YIPF5, DSP, USP10, EBAG9, UTP11, P4HA2, NIFK, CDK11B, OGA, RPL23, PIBF1, IMPDH2, CCDC93, MARK3, RDH11, YIF1A, USH1C, TOX4, SELENOM, NIT2, NRDC, HINT3, DYNC2I1, VIL1, ZFC3H1, DOCK1, PLCE1, BTG3, TSPAN5, ANKRD26, RBM6, NUDT9, ERP29, MTREX, PHF3, SLC38A4, TARS1, TTC17, DUSP6, SFSWAP, BLOC1S6, MSRA, GARS1, TSGA10, DDX50, CCDC181, ARPC2, NOPCHAP1, GTPBP4, MAN2A1, ZKSCAN1, KNOP1, MANBA, SCG3, KCNK16, PWP1, IBTK, SSRP1, RRAGB, CACYBP, NAT9, SUDS3, EPC1, SLMAP, NOL7, HSCB, PMM2, TOMM20, NIPAL3, CCDC88A, WWC1, CD74, ARL3, TCEAL5, CCDC51, CHCHD7, PLAAT3, FBXO17, OFD1, UNC50, NOP14, OS9, HS6ST1, BPTF, PMAIP1, UNC45A, LAMB1, PSMA7, ACBD3, CHST9, TUT4, CAPZB, BBX, CHD1, NOP58, ZNRD2, ORMDL1, USP16, ARMCX3, CEP57, TTF1, CNOT4, PTPN2, MGMT, STAT3, EIF5B, TIMCC, MRPL19, ATP5MC3, ITSN1, ARID4A, METAP2, WDR43, ZC3H15, EVI5, STXBP4, SPCS3, EIF2AK4, P3H4, GAA, UBE2K, SAMD3, MRPL1, GRK4, MAP9, L3MBTL3, UTP3, ENSA, RNASET2, IFT25, RO60, C12orf43, TXLNG, POLR3GL, UBXN4, TSEN54, DSTN, UFL1, B9D1, COX19, SRP54, RALBP1, PRP4K, TMEM176B, SF3B2, RRP8, CHD7, OTUD6B, PHACTR2, KCNK17, MRPL21, GPATCH4, FAM184A, MANF, GRB2, CNPY2, MYO5A, THUMPD2, ZCCHC17, RPS4Y1, NANS, MTSS1, STAU1, PPP2R2B, STK33, EIF2S2, RIOK3, LMAN1, DIAPH2, DNAJC2, USP14, STIP1, CALM2, MDH2, SRPRA, BTAF1, CLPTM1L, ZNF91, PQBP1, GOLGA2, CIAO2B, ZNF608, TPM4, RANBP1, NEBL, INTS10, BOD1L1, CIRSR, TIMP1, DLK1, GRAMD2B, PICK1, DHX38, ZMAT2, C1orf35, DNAJC15, ECHDC2, MRPS25, RASSF6, PYY, SLC7A2, ECPAS, CXCR4, COA4, AP1AR, CDK5RAP1, TXNIP, UBE2B, IGDCC3, TSR1, IRAK1BP1, ZNF721, SAFB, RNASEH2C, CALB2, FUBP1, NAPG, ANO6, FNBP4, DNAJC8, ZNF44, UFD1, TAX1BP1, SIL1, DMAC2L, SRSF5, ASS1, DDX42, SF3B1, PLCB1, EZR, CHD2, FAM162A, IGF2, KMT2A, SRRM2, FUS, EIF4G3, RTL5, AKAP13, ING5, IGF2BP2, ABHD11, ARL14EP, BRD3, EID2B, ZNF146, CEP290, APOB, SUGT1, LMX1A, SH3KBP1, ALDH7A1, HSPH1, RNF20, ANKRD12, GOLGA8A, ABLIM1, TCF25, GLTPD2, CNBP, RETREG1, ATF5, LUC7L, ITSN2, CEP89, H2AZ1, GDAP1, TAOK3, WDR73, ORMDL2, NAA35, CHCHD2, PAPOLA, RPF1, EML4, NTM, USP27X, HSDL2, TCEAL2, CBR1, CYSTM1, TIMM44, SMARCA1, IFT74, MYO3A, USP8, SPON1, PLEKHJ1, SELENOH, GNL2, TMEM184C, HDAC2, SH3YL1, CEP63, GOLM2, SEC31A, TIMMDC1, IWS1, MOCS2, TPR, RECQL, TDG, ATG5, MFAP1, RNMT, THRAP3, SNAP29, AMBP, DEK, CTTNBP2NL, DHRS7, PBXIP1, PDHA1, FBXO9, SLC16A11, BRWD1, COX6C, SPATA33, PPP1R15A, PRPF38B, PDAP1, CEP83, SART3, BACE1, DNALI1, MYDGF, TEX9, ARHGAP18, STXBP3, H4C3, FFAR1, F10, RUFY2, TTC1, PPCS, PSMD6, SBDS, RPS8, HELLS, ANK2, SLK, RPL17, CALU, FNDC5, NAGK, LTV1, UFM1, VIRMA, TGS1, SLC66A1, GINM1, GPATCH8, TMBIM4, ZNF33B, ABHD5, RNF8, ZNG1A, GCC2, CCT4, DDX27, KIF21A, NDUFS7, SYAP1, PRDM2, CCDC82, DDX21, WDR70, NIN, OARD1, MUS81, LRRN3, RPAP2, ZMYM5, MRPL23, SLF2, ARFGAP3, COPB2, KRT19, LIMA1, FYRD1, SMC5, EIF5, TSLIG3A, PPP4R2, SMC3, PKN2, PDS5B, CDK2AP2, USP47, SREK1, PEBP1, ENOSF1, GOLIM4, C9orf78, ERCC6L2, CBX1, WASHC2A, CCDC50, PPP1R21, PCDH7, AIMP1, REXO2, SNW1, PSMB1, MEGF9, MRPS9, CDH8, MLEC, SELENOS, SSBP1, RAB17, GRIA3, DECR1, ASH1L, NSL1, ACADVL, G3BP1, DNM1L, NAXE, PSMA5, CSAD, PLCL1, KLF6, TSPYL2, DDX1, CCNH, DYNC1I2, FAM50A, CD82, MAGT1, DAB1, SPTY2D1, SSB, MYO6
